Paper: PMC11112002
Source: Rummagene, which extracts columns of genes from supplementary tables. Genes are given as human symbols even where the study used another organism, and not in the table's order.

Column: mmc1.xlsx-Sheet1-gene
Genes (371): PCNT, CGN, MYEOV, JAG2, CPSF2, RUFY4, CDCP1, C5orf34, SEC24C, MBD4, CASZ1, CARD11, CRACD, SLC46A2, ARHGEF15, ACOX3, CHD1L, JAG1, TMEM139, TMEM131L, TMEM175, HDHD3, XPC, SACK1C, RALGAPB, CSF2RB, OLFML2B, SLCO5A1, DMPK, AFG1L, NOTCH3, EHHADH, SLTM, LENG8, REST, TSPOAP1, ANO5, PXN, ZNF836, GBP3, MAP3K4, FBN3, ANKMY1, ADAMTS15, ASTN1, RASIP1, SAMD4B, LRRC9, RETREG3, SOX10, LTBP4, BMP2K, CHRDL1, CENPT, EFEMP1, C1R, UGT1A10, MCF2L, COL10A1, FZD4, LGR4, ENDOV, LRP2, ANO4, ATP10A, FGA, ADGRV1, TIE1, CES1, KCNU1, ELP4, MBNL1, RASEF, PIKFYVE, PGK2, SLCO4A1, OR52E4, SSC4D, NGLY1, TAS2R5, CLCNKA, TSPAN4, CACUL1, GSTM2, NT5C1B-RDH14, CENPC, BMP6, ART3, YIPF1, GOLGA5, PHKB, LTK, HEG1, IGSF22, GLIPR1, MYOZ3, NOB1, EEA1, USP37, ADAM33, COL1A1, SEMA6A, FOXP3, PROKR2, HEATR5A, LARS1, NCKAP5L, RNF123, NUP205, ERBIN, VMA12, CHTF18, VWCE, TRPV6, FBXL7, CIC, NUP42, AGL, MSH6, IFNLR1, DNM2, ARFGAP1, BICD2, PCNX2, PABIR2, CACNA1H, SLC44A3, SPTY2D1, ASXL3, SLC34A1, DAP, MEI1, NLRX1, MLXIP, GAMT, ATP13A2, MCM8, OPTC, RIMS1, CANX, FYB2, ZHX3, CNGA2, KIF26B, MMP15, FASTKD1, SLC9A1, ABCB9, THBD, VWA5B1, FAT2, SEC16A, ABHD12, C2CD2L, YLPM1, KLHL29, ARFIP1, KRT4, DPP10, USP34, LUZP1, ABHD1, MSH3, MMP21, PLIN5, TRERF1, SPDL1, TMEM200C, HCFC1, OGDH, SCO2, KIF6, PGLYRP2, FDX1, NLRP7, PES1, SGCA, BRD3, EHD1, GALNT3, LRP4, SENP2, COPG1, DCPH1, MYO9B, ABCD3, LRRC14, RELN, NTN5, GRIK3, TTC31, SLC9A5, PTGER3, NOX3, MAP7D3, MYO3A, DNAH10, GBF1, PASK, ADAM8, ATP8A2, DMTN, LOXHD1, SIK2, PXDNL, ALDH9A1, RBP4, TRAP1, CDADC1, AVIL, VCPIP1, HFE, EVA1A, RTL4, LARP1, ABCB8, ALS2, TAS2R60, DAO, OBI1, TBCEL-TECTA, COL9A1, FOXO1, CIDEC, DTX4, SNRNP200, JUP, PHLPP2, C16orf96, DLC1, LTBR, NOLC1, ADAMTS1, KISS1R, SNCG, SNTG2, RBP3, RBFA, ADH7, NSD2, FANCG, PRR5-ARHGAP8, CYP4V2, GFAP, CLTCL1, H1-3, GIGYF2, APOL1, PC, SBF2, ORAI1, TRAPPC9, FLG, PDZD7, COL6A3, FAM53C, RNF10, SYNM, UGT1A1, GSX2, PLCB4, PCDHB12, IRF5, SIK1, DDX4, VAT1, NHS, ZIC4, ZNF254, BUD23, PLXND1, MAP1A, TTL, C1RL, PPP1R15A, RYR2, SYNJ2, DGLUCY, MBOAT1, SIGMAR1, KIAA0753, DHCR7, RESF1, OR52H1, MAGEL2, MRM3, PRR12, RNF43, COL4A1, BPI, CDC123, SH3TC2, ASPM, LTBP2, NUMA1, SSH3, TP53, CXXC1, AMDHD2, COL17A1, IL17REL, TRMT9B, HEATR5B, DOCK5, LIG4, SCN10A, SEMA3F, ZNF560, SCNN1B, TRPM2, DLG2, ORC2, L3MBTL3, EGFR, FSTL4, CELSR1, ALMS1, TYRO3, HNRNPA2B1, POM121L12, ZNF232, TCF7L1, SDCBP2, MAST4, XIRP2, PPP1R3A, C3, RNF32, PRKCD, FANCI, ADAM22, FLG2, RAD51D, HOXA9, CHRNA10, DRC7, COBL, CATSPER1, FER1L6, NEU3, PTPRU, COL25A1, FBLN2, PPP1R21, BRCA1, ACD, PTPN23, BEND3, ZSWIM4, TMEM131, ADCYAP1R1, SEMA5A, TSC1, CFTR, UBR2, IARS1, F11, MYBPC2, NLRC3, NIN, PCNX3, CCR4, HIP1R, NDOR1, PNPLA2, SH3KBP1, SHPRH, ARMC2, FOXRED2, PDZD9, SGIP1

Column: mmc3.docx-0-Cluster_1
Genes (12): DDX4, FYB2, MAGEL2, NUP205, ADH7, NOLC1, MSH6, DLG2, MBNL1, LARP1, CASZ1, DNM2

Column: mmc3.docx-0-Cluster_2
Genes (13): TSPOAP1, PLCB4, NOX3, PDZD7, NIN, SENP2, LRP4, NLRX1, BICD2, PTGER3, OPTC, BRD3, CSF2RB

Column: mmc3.docx-0-Clustr_3
Genes (10): DCPH1, YIPF1, SLC46A2, JAG2, COL9A1, SIK2, OGDH, GSTM2, NTN5, CCR4
